Paper: PMC6160672
Source: Rummagene, which extracts columns of genes from supplementary tables. Genes are given as human symbols even where the study used another organism, and not in the table's order.

Column: jcav09p3236.nxml--Gene_symbol
Caption: 143,111.94Mb of the original bases. After the removal of low-qualitu reads, the sample got 9**2**  Example of exon alterations in the gc-006-03 cell lineTP53PTENTTKCDKN2ABRCA2ARID1ACDH1FAT4CTNNA1CD44RHOACTNNB1APCRNF43SMAD4PIK3CAERBB2KRASNRASMSH6MSH3MUTYHMET
Genes (23): ERBB2 BRCA2 MSH6 CDH1 NRAS MSH3 PIK3CA TTK KRAS APC PTEN ARID1A CTNNA1 RHOA RNF43 MET SMAD4 CD44 CDKN2A TP53 MUTYH CTNNB1 FAT4
